Paper: PMC8767109
Source: Rummagene, which extracts columns of genes from supplementary tables. Genes are given as human symbols even where the study used another organism, and not in the table's order.

Column: fonc-11-810301.nxml--Gene
Caption: the differentially expressed genes identified from TCGA ( Figure 2F ). As shown in **Table 2**  Differential expression levels of 27 hub smoking-related genes between healthy smokers and those with lung cancerSmokers vs. Never-smokersGSE18385SRXN1KRT6ASPP1AKR1C1CNGB1HOXA1CLDN10NR0B1NQO1CBR1GAD1TPRXLGPX2UCHL1CABYRJAKMIP3ALDH3A1SLC7A11AKR1B10ITLN1SEC14L3MT1MPPP1R16BSLIT2PPBPDPEP2KLHDC8A
Genes (26): UCHL1, JAKMIP3, DPEP2, CBR1, NR0B1, SLC7A11, ALDH3A1, CNGB1, GAD1, AKR1C1, SEC14L3, ITLN1, GPX2, SRXN1, NQO1, CLDN10, KLHDC8A, SLIT2, MT1M, KRT6A, PPP1R16B, HOXA1, CABYR, PPBP, AKR1B10, SPP1
